Source: Rummagene, which extracts columns of genes from supplementary tables. Genes are given as human symbols even where the study used another organism, and not in the table's order.

Genes (60): ALDH2, PRAP1, FABP1, AKR1B10, PRKCB, APOA2, MT1X, APOA4, APOC3, CD7, BAAT, ACSL1, ATXN1, IGFBP1, MT1G, HADHB, CYP3A4, PPP2R2B, CHST11, PTPRC, PCK1, ADH1C, GSTA1, ACAA2, IKZF1, MT1F, CELF2, INPP4B, ANKRD44, BCL2, PARP8, PRKCH, SKAP1, RUNX1, MT1H, HMGCS2, ARHGAP15, MBNL1, CYP3A5, TOX, RPS20, PLCB1, MT1M, CBLB, ACADVL, FBP1, SFMBT2, MT2A, PIP4K2A, PLIN2, APOB, KCNQ5, PITPNC1, GZMA, AOAH, SCD, PDK4, CYBA, RPS29, ACAA1
Column: 43856_2025_1168_MOESM2_ESM.pdf-14-gene

Paper: PMC12572386
